Source: Rummagene, which extracts columns of genes from supplementary tables. Genes are given as human symbols even where the study used another organism, and not in the table's order.

Genes (15): UTP11, HEATR1, EIF6, ERCC2, DDX17, ERAL1, SMARCB1, EXOSC9, SENP3, NOP58, TSR1, NIP7, ERI1, RPL10A, NOP56
Column: 13148_2025_Article_1850.nxml-Table_1-RiboSis-related_gene

Genes (324): MRPS11, METTL17, SHQ1, MYBBP1A, MRPL10, PPAN, UTP20, ERCC2, NOL10, MACROH2A1, DDX3X, RPS27L, EXOSC3, RCL1, FBLL1, SNU13, RIOK2, CHD7, MTERF3, TRAF7, SMARCB1, SDAD1, DHX29, GTPBP10, MPV17L2, MRPL22, HEATR1, SAMTOR, NSUN5, PWP1, REXO4, YBEY, URB2, HELQ, NUDT16, DCAF13, NLE1, XPO1, TSR3, RPLP0, RPF1, SRFBP1, TEX10, UTP3, DDX47, PWP2, POP7, NOL8, RPS14, LSM6, RSL24D1, HELB, RBFA, NOP9, MPHOSPH10, RSL1D1, NPM1, GTPBP4, RPL7L1, RPS5, ABT1, RNASEL, DHX37, EIF2A, NSUN3, BYSL, TP53, MTOR, RPS7, DDX54, AATF, MACROH2A2, MRPL36, DIS3, MRM3, NOP10, MRM1, RPUSD3, GLUL, METTL16, WDR36, RPP25, NAT10, DDX11, BMS1, SART1, EFL1, RPS24, RRP12, RPL10L, RPL10, RPL11, SIRT7, WDR55, RIOK1, EXOSC7, TBL3, NSA2, NOC4L, FCF1, RPS27, DHX30, NOP16, KAT2B, SENP3, RPUSD2, NVL, RPL10A, PIN4, TFB1M, XRN2, RPL35A, GTF3A, GNL3L, NOP58, MRPL1, DKC1, RPL3L, RPL24, BUD23, EIF4A3, NUP88, UTP14A, WDR43, WDR18, ZNHIT3, RRP15, BOP1, MTG2, GEMIN4, MPHOSPH6, EIF6, MRPS2, TAF1B, SUV39H1, DDX10, PTEN, LYAR, CUL4B, RAN, ZNF622, ZCCHC4, TSC1, RPS19, RPS15, RPL7, UTP25, NOL11, WDR46, IPPK, EXOSC9, KRI1, NMD3, GTF3C5, METTL5, RPL23A, GTF3C4, DDX52, POP5, NPM3, POLR1G, RRP8, NOP2, NIFK, KRR1, EXOSC5, SBDS, HEATR3, GNL2, ERI2, TSR1, EXOSC6, RRP36, LTO1, DDX18, PDCD11, RPP40, GTF3C1, SURF6, NAF1, RRP9, RPL6, RPF2, UTP15, NOM1, RPL14, NOB1, RPS6, NOLC1, RRP7A, PAK1IP1, MTERF4, FDXACB1, NUCLEOLIN, UTP4, TCOF1, LSG1, PIH1D2, FBL, RPL7A, ERI3, SMARCA4, ESF1, METTL25B, NOL6, DROSHA, ERI1, TRMT112, EXOSC8, NOP14, XRCC5, LAS1L, RRP1, RPS8, GTF3C6, CAVIN1, NSUN4, RPS16, MRPL20, DDX31, RPL27, DIMT1, C1D, ZNF658, MAK16, BRF1, NOP53, TRMT61B, PA2G4, DDX17, ZNHIT6, RPS10, NGDN, NIP7, NOP56, RPL38, UTP6, IMP3, RPUSD1, WDR3, FTSJ3, RPP38, SLX9, TFB2M, WBP11, EBNA1BP2, POLR1E, UTP14C, URB1, RPS9, RPSA, RPL26, C1QBP, EXOSC4, DDX27, MTREX, GTF2H5, RPL3, RPS28, NOL9, ISG20, EXOSC2, EMG1, RIOK3, RPL5, CUL4A, ANG, RPS17, DDX56, WDR74, METTL15, EXOSC10, IMP4, RPUSD4, VCX, RPS2, MALSU1, GTF3C3, DDX49, THUMPD1, GAR1, NHP2, USP36, TSR2, WDR75, PES1, RIOX2, ERAL1, DDX21, RRS1, DDX51, PELP1, RBIS, MRTO4, DDX28, UTP11, PIH1D1, NOC2L, RPL26L1, EXOSC1, UTP23, MRM2, PRKDC, ISG20L2, BRIX1, FASTKD2, FRG1, LTV1, RRP1B, ABCE1, MRPS7, MARS1, SPIN1, POLR1B, RPP30, GTF3C2, RPS25, UTP18, WDR12, POP4, TENT4B, MDN1, RPL35, RPS21
Column: 13148_2025_1850_MOESM1_ESM.xlsx-S1-Table_S1_331_RiboSi-associated_genes_along_with_their_annotated_Ensemble_IDs

Genes (323): UTP14A, NHP2, RPS5, RPS8, CUL4A, PELP1, BRIX1, KAT2B, VCX, NAF1, PIH1D2, UTP20, NUDT16, LAS1L, RPSA, ERI3, EXOSC3, NOP53, RPS27, ESF1, UTP15, NUP88, ABCE1, GAR1, BRF1, RRP1B, MTERF4, NOP58, EXOSC8, RPL11, LTV1, FRG1, SURF6, RPL35, MDN1, MTOR, TRAF7, MACROH2A1, USP36, MACROH2A2, SPIN1, KRI1, MRPS11, RPL24, WDR43, TBL3, GTF3C5, EXOSC2, SUV39H1, MRM2, NAT10, DHX30, UTP25, NOC2L, RPL7, RPS28, NOM1, SHQ1, DCAF13, ANG, RRP15, TSR2, GEMIN4, NIP7, MRM3, NSUN5, POP7, RPS17, RRP9, NOC4L, WDR75, C1D, ZNF658, LYAR, NOL11, DKC1, MYBBP1A, ZNHIT3, DIMT1, MALSU1, DDX49, SNU13, WDR36, GTF3A, HEATR1, SIRT7, RPF2, BOP1, TFB2M, EXOSC10, REXO4, RPL27, NOP14, BYSL, ERI2, RRP12, DDX47, RPL5, GTF2H5, NUCLEOLIN, DDX31, PIH1D1, RPL3, WDR55, UTP18, TRMT112, CHD7, DDX17, TP53, EIF4A3, RRS1, RPL35A, RPUSD4, RPF1, RPUSD2, UTP4, DDX54, GNL2, SENP3, RPL23A, RPP40, TEX10, DDX3X, EXOSC4, FDXACB1, RPS24, WDR18, TSC1, TCOF1, PA2G4, CUL4B, DDX21, RPL10A, AATF, ZNF622, URB2, PWP2, MRPL36, GTF3C3, RPS16, ERI1, ISG20L2, NOL9, DIS3, POLR1E, SRFBP1, RPS21, RPP38, IMP4, NOP9, POLR1B, RSL24D1, RPP25, ZNHIT6, BUD23, XPO1, NOP2, RRP1, MTG2, DDX52, C1QBP, RIOX2, DDX18, DHX29, SAMTOR, TSR1, NIFK, WDR12, RPS6, IPPK, FTSJ3, HEATR3, URB1, METTL16, MPV17L2, MRPL20, WDR74, DHX37, EFL1, RPS25, EIF2A, POP4, NOLC1, LTO1, SBDS, RPL10, RPL7A, RRP8, MARS1, UTP6, MRPS2, NVL, BMS1, TSR3, GTPBP4, LSG1, WBP11, NOP16, MRPL10, GNL3L, CAVIN1, GTF3C2, RPS27L, RPP30, MRPL22, YBEY, NOL10, RNASEL, TFB1M, HELB, SMARCB1, THUMPD1, TRMT61B, ZCCHC4, KRR1, EXOSC9, MRPL1, MPHOSPH10, POLR1G, PTEN, EBNA1BP2, RRP36, MAK16, RBIS, RIOK3, WDR46, EXOSC6, PES1, ERCC2, MTERF3, UTP3, NSUN4, UTP11, ERAL1, EXOSC1, DDX11, TAF1B, PRKDC, RPS9, XRCC5, NMD3, NSUN3, RPL26, RAN, EIF6, PPAN, DDX27, FASTKD2, IMP3, METTL17, NOL6, METTL25B, MRM1, RPL14, RPL7L1, DDX10, RBFA, RPS2, POP5, RSL1D1, TENT4B, NPM3, DDX51, RPS15, METTL15, GTF3C1, RPS7, PWP1, NOL8, EMG1, DDX28, PIN4, NOB1, EXOSC5, HELQ, GLUL, EXOSC7, GTPBP10, RPL6, PAK1IP1, SMARCA4, RPLP0, SART1, FBLL1, DROSHA, RIOK1, RPL10L, RRP7A, DDX56, SDAD1, MRPS7, MPHOSPH6, PDCD11, RPUSD3, RPS10, FCF1, UTP14C, MRTO4, ISG20, ABT1, NGDN, NOP10, GTF3C4, NSA2, RPUSD1, LSM6, RPS14, FBL, RPL3L, XRN2, UTP23, NLE1, NPM1, RPS19, RPL38, GTF3C6, RCL1, RIOK2, NOP56, WDR3, METTL5, RPL26L1, MTREX
Column: 13148_2025_1850_MOESM1_ESM.xlsx-S1-Unnamed_1

Genes (5): HEATR1, EXOSC9, ERI1, EIF6, TSR1
Column: 13148_2025_1850_MOESM1_ESM.xlsx-S4-Unnamed_1; 13148_2025_1850_MOESM1_ESM.xlsx-S4-Unnamed_2

Genes (11): RPL10A, SENP3, NOP56, HEATR1, ERAL1, NIP7, SMARCB1, UTP11, DDX17, NOP58, ERCC2
Column: 13148_2025_1850_MOESM1_ESM.xlsx-S6-Unnamed_1; 13148_2025_1850_MOESM1_ESM.xlsx-S6-Unnamed_2; 13148_2025_1850_MOESM1_ESM.xlsx-S6-Unnamed_3

Genes (10): SENP3, EXOSC9, SMARCB1, HEATR1, NOP56, ERAL1, ERI1, TSR1, RPL10A, ERCC2
Column: 13148_2025_1850_MOESM1_ESM.xlsx-S8-Unnamed_2

Paper: PMC11884004
